Paper: PMC11987439
Gene lists read by software from the paper's tables and supplementary files (Rummagene). Names were converted to human gene symbols, whatever the organism studied; row order is not kept.

Column: 40164_2025_Article_649.nxml-Table_1-miRNA
Genes (25): HAS2, CCDC71L, GCLM, PODXL, ADRB2, PPP2CB, MCFD2, ANXA2, HMGA2, ZFTA, AGO2, TUBB4B, HOXB2, H3-3B, MALRD1, ZCCHC3, MYLIP, MIDN, CCN1, MESD, STC2, CXCL6, NUCKS1, TGFBR2, PLAGL2

Column: 40164_2025_Article_649.nxml-Table_1-Main_4_target_genes
Genes (8): GNAI2, CCND1, HMGB2, IFFO2, CMPK1, MIDN, PPIA, CCN1
